Paper: PMC9699042
Source: Rummagene, which extracts columns of genes from supplementary tables. Genes are given as human symbols even where the study used another organism, and not in the table's order.

Column: ijms-23-13902.nxml--Gene
Caption: of cardiomyocyte-restricted knockout or overexpression of genes involved in fatty acid or glucose metabolism. **Table 2**  Cardiac-restricted deletion or overexpression of metabolic genes affects hypertrophic growthFA MetabolismCD36ACSLCPT1bCPT2ACC2Glucose MetabolismGLUT1GLUT4HK2PFK2MPC1PDH-a1PDK4
Genes (8): PFKFB3, SLC2A4, SLC2A1, CPT2, PDK4, CD36, MPC1, HK2
